Paper: PMC4230325
Gene lists read by software from the paper's tables and supplementary files (Rummagene). Names were converted to human gene symbols, whatever the organism studied; row order is not kept.

Column: NIHMS634041-supplement-Supplemental_Table_6.xlsx-Supp_Table_4-Unnamed_1
Caption: expressed in human CTCs (>100 rpm in >15% of all CTC samples) (Figure 5D; **Table S6**)
Genes (301): CHL1, AGRN, ADAMTSL1, WNT5B, ODAM, COL9A2, CRISP3, SMC3, HAPLN3, COL4A5, FGF9, ZP1, COL8A2, LAMB1, WNT8A, DAG1, DSPP, COL9A3, LAMB2, MMP9, POSTN, SPARC, ZP4, TFIP11, COMP, LAMA3, TNR, COL16A1, LTBP1, MMP25, COL5A3, AMELX, THSD4, SFTPA2, CD248, ADAMTS16, UCMA, MUC4, GPC4, FBLN5, TFF3, CRTAP, MFAP5, NYX, COL4A2, ADAMTS5, CRTAC1, ACAN, FBN3, COL6A2, DST, VWA1, MMP10, MATN2, APLP1, VTN, LTBP2, COL14A1, COL9A1, LAMC1, COL19A1, BCAN, SMOC1, MMP12, COL6A6, AMBN, HAPLN1, MMP1, PAPLN, ELN, WNT10B, COL4A3, COL11A2, EGFLAM, ANG, FGF1, SPOCK2, COL6A1, HAPLN2, FBLN7, EMILIN1, ADAMTS15, WNT5A, LAMC2, LGALS3BP, FMOD, MMP28, RELN, MMP27, ADAMTS13, CALR, NPNT, CHI3L1, FN1, COL10A1, CCDC80, VIT, EFEMP1, TIMP3, LAMA1, MMP17, OPTC, LAMB4, CCN2, CPZ, WNT7B, SLC1A3, FREM1, GPC3, COL27A1, ADAMTSL2, OTOA, SFTPD, LAMA5, COL6A3, VCAN, LTBP4, WNT8B, MMP11, MMP16, SPON2, ANXA2, ACHE, AMELY, ZP3, NTN3, ADAMTS3, ANOS1, HAPLN4, HMCN1, COL5A1, ADAMTS6, ADAMTS8, USH2A, COL22A1, WNT2, PRSS36, ADAMTSL3, KERA, WNT16, P3H1, MMP26, NAV2, CTHRC1, COL12A1, RPTN, FLRT3, MMRN2, IMPG1, COCH, COL15A1, CILP2, COL5A2, ECM2, OGN, WNT9A, ECM1, NTN1, EMILIN3, ADAMTS7, GPLD1, EPYC, FLRT2, COL24A1, MMP13, COL18A1, ADAMTS18, ADAMTS12, COL7A1, BGN, COL1A2, ADAMTS17, WNT3A, PI3, SPON1, MAMDC2, AMTN, FBN2, GPC5, HSPG2, ZP2, MMP3, COL17A1, ADAMTS14, SPOCK1, GFOD2, WNT6, SPOCK3, SPN, TGFBI, TNN, DPT, COL1A1, EFEMP2, RBP3, TNFRSF11B, ASPN, VEGFA, MMP2, WNT3, EGFL6, LAMC3, DMP1, BMP4, EMID1, WNT10A, COL8A1, MGP, ENTPD2, MATN1, MMP19, SPARCL1, PODNL1, MFAP2, WNT4, TIMP1, KAZALD1, FLRT1, TINAG, ENTPD1, WNT1, COL11A1, LUM, WNT7A, NID1, LAMA4, ERBIN, IMPG2, LAMB3, ADAMTSL5, MMP23B, LAMA2, GPC1, WNT11, TIMP2, FBLN2, TGFB1, ADAMTS2, LGALS1, MMP8, CHADL, SERPINA1, SFTPA1, PTPRZ1, COL21A1, TNXB, ADAMTS9, NTN4, MATN3, ADAMTSL4, ADAMTS20, TECTA, COL2A1, COL3A1, MMP7, ADAMTS4, SMOC2, ADAMTS1, MFAP4, GPC6, CILP, MMP20, WNT9B, DGCR6, TNC, LAD1, RELL2, COL4A1, VWF, ADAMTS19, ANGPTL4, OMD, ENAM, ADAMTS10, THBS4, MEPE, COL4A4, FREM2, COL28A1, EMILIN2, GPC2, LGALS3, TFPI2, COLQ, FBN1, NID2, MFAP1, FRAS1, VWC2, FBLN1, MMP24, DCN, PODN, CHAD, COL4A6, LOX, C6orf15, PRELP, WNT2B, TECTB, LOXL1
